Paper: PMC8898985 (part 3 of 12)
Source: Rummagene, which extracts columns of genes from supplementary tables. Genes are given as human symbols even where the study used another organism, and not in the table's order.

Column: NIHMS1734801-supplement-1734801_Supp_table.xlsx-5B-Hypothalamic_Crh_and_Lhx6_GABA_BST_MPO_Neuron
Caption: at WiCell confirmed normal karyotype of all donor lines. Donor meta-data are included in **Supplementary Table 1A**
Genes (138): ABCC12 ACTG2 ADAMTS18 ADH7 ALPK3 ANGPT4 ANO2 AQP6 ARHGAP6 ASCL2 ATP2C2 ATP7B BATF3 BHLHA15 BRS3 CACNA1S CCDC110 CCDC63 CCR10 CD300LF CERCAM CHTF18 CNGB3 COL6A5 COXFA4L2 CREB3L3 CRH CYP26A1 DND1 DPEP3 DPPA4 DPYS ECT2L ELK3 ERICH3 ESR1 ESR2 FAT2 FOXB1 FOXN1 FOXR2 FREM3 FRK GABRQ GARIN1A GLIPR1 GNMT GPC3 GPR139 GPRC6A GPSM3 GREB1 GSTA3 GSX1 HAUS4 HAUS6 IL1R2 IQCJ ITGAX KCNA5 KCNH8 KLF14 KRT27 LHX6 LRRC36 LRRD1 MAGIX MGST2 MISP MLXIPL MORC1 MUC5AC MYCBPAP MYOCD MYZAP NANOS3 NBEAL2 NEIL3 NMRK2 NYX OPTC OTOG PARP3 PDE1C PEMT PIK3AP1 PLAGL1 PLCH1 PLEK2 POPDC2 PPM1M PRLHR PRLR PRSS53 PTPN22 RAB44 RASEF REC8 RGSL1 RPP40 RRAD SCGN SCN11A SCN5A SEC16B SERPIND1 SGCD SH2D1A SH2D7 SLC12A1 SLC13A1 SLC17A2 SLC17A3 SLC2A9 SLC5A9 SLCO2A1 SLCO4C1 SNTB1 SSC5D STAP2 STK33 STOX1 TEKT4 TEX26 TMEM150B TMEM269 TNFRSF8 TOPAZ1 TRIM6 UNC5CL UPB1 UPK1B UPK2 VAX1 WFDC5 WHRN XKR8 ZBBX

Column: NIHMS1734801-supplement-1734801_Supp_table.xlsx-5B-Hypothalamic_Crh_and_GABA_Pgr15l_PVH_PVH_galo_Neuron
Caption: at WiCell confirmed normal karyotype of all donor lines. Donor meta-data are included in **Supplementary Table 1A**
Genes (143): AADAT ADAMTS18 ADAMTS8 ADGRA2 ANGPTL1 ARG1 ASB10 ASB4 BCL2L15 BDKRB1 BPIFB1 BTC BTLA CCBE1 CCDC81 CCR10 CCR5 CD2 CDH23 CES5A CFAP58 CKMT2 CLEC4F COL6A5 CRYGA DCST1 DMP1 DND1 DPY19L2 EOMES EPS8L3 EVA1B FHIP1A FOXR2 FSCN2 FSIP1 FZD9 GAS2L2 GBX2 GLB1L GLRA3 GMNC GP2 GP5 GPR160 GPR50 GPR52 GSX1 HAVCR2 HMX2 HSF2BP HSF4 IBSP IDO2 IFNLR1 IL13 IMPG2 INCA1 IRF8 ISG20 ITPR3 KCNA5 KCNH6 KLHL30 KRT17 MAB21L2 MAMDC4 MBNL3 MED18 MPZL3 MSLN MTBP MYBL2 MYH4 MYH7B MYL11 MYO1H NBEAL2 NEIL2 NEUROD4 NFKB2 NMI NXNL2 NYX OMD P2RX2 P2RX3 P2RX5 P3H2 PALB2 PCDHGB7 PDZD7 PFN4 PGPEP1L PLA2G3 PLCG2 POPDC2 PPEF1 PPP1R1C PRLHR PRR19 PRSS57 PRTN3 RASSF6 REEP4 RENBP RGS18 RHBDF2 RNASE6 RORC RRAD RTP2 SBSPON SEC14L3 SEC16B SERINC4 SERPINA9 SGCD SLC12A8 SLC24A1 SMC1B SPMAP2L SSC5D STPG2 SYT15 SYTL1 SYTL3 TAS1R1 TERT TK1 TNNI3 TOP3A TTC29 TTLL6 UBAP1L UCN3 UPB1 UPRT VWA3A VWA5B1 WNT1 WNT11 WNT5B

Column: NIHMS1734801-supplement-1734801_Supp_table.xlsx-5B-Hypothalamic_Crh_and_Gal_low_PVH_Neuron
Caption: at WiCell confirmed normal karyotype of all donor lines. Donor meta-data are included in **Supplementary Table 1A**
Genes (135): ABHD15 ADPRHL1 AGBL2 AGPAT2 ANKRD2 AOC2 AP1S3 ARG1 ATP4A ATPAF2 BCL3 BCO1 BEST1 BIN2 BRS3 BTLA CACNA1F CCDC187 CCER2 CCKAR CCR10 CD5 CD79A CD79B CDHR1 CLHC1 CNN1 COL10A1 COLEC11 CORO6 CPS1 CRH CXCL16 CYB5R2 CYP11A1 DEUP1 DIAPH3 DKK1 DLGAP5 DNAJC22 DNASE1 DQX1 DUSP9 EGR3 EQTN FANCC FGF23 FOXL2 GALNT12 GCNT1 GEN1 GGT1 GLP1R GNB3 GNG8 GPATCH3 GPR150 GPR151 GPR84 GSTA3 GUCA1A HSD17B1 HSD17B13 HYAL1 HYAL3 KCNK6 KLC3 KLF14 LIPT1 LOX LOXL1 LRRC2 MPZL3 MRGPRF MYOC NEUROD4 NODAL NPR3 NPSR1 NPW NSUN7 NXNL2 NXPH4 OPTC OSM P2RY14 PARVG PCDHGA9 PCDHGC4 PGPEP1L PIWIL1 PLCZ1 PPEF2 PRSS38 PTPN22 QTGAL RAB20 RAD54L RASEF RASSF8 RETN RFX8 RIN3 RINL RNF225 RTP2 SAMD3 SAMD7 SCGN SERPINB7 SGCD SHC3 SIX1 SLC22A7 SLC35F2 SLC67A1 SLC9B1 SLPI SMIM22 STOX1 SYCE2 TBC1D10C TDRD5 TJP3 TMEM52 TNFSF13B TRAF3IP2 UHRF1 VGLL3 VWA7 VWCE WFIKKN1 XRRA1 ZAR1 ZBTB7C

Column: NIHMS1734801-supplement-1734801_Supp_table.xlsx-5B-Hypothalamic_Dopamine_Dat_Nmur2_GABA_Neuron
Caption: at WiCell confirmed normal karyotype of all donor lines. Donor meta-data are included in **Supplementary Table 1A**
Genes (143): ABHD12B ACER1 ACOT4 ACTBL2 ADGRG2 ALDH3A1 ANKRD33 AP5B1 APOA2 ARHGEF37 ARL11 ARRDC4 ASB14 ATP1A4 ATP1B4 AVIL BLK BMP7 BPIFB1 BRS3 C3 CACNG8 CAGE1 CARD6 CATSPERD CCDC17 CCDC60 CD300A CDHR2 CLIC3 COL4A6 COPZ2 CPB2 CSRP3 CYP27B1 DAPL1 DCST1 DDIAS DLEC1 DNASE1L3 DOK6 DPPA2 EXOC3L4 FAM229A FBXL13 FCMR FER1L5 FFAR2 FNDC11 FOSL1 GALNTL5 GAST GBP3 GIPC3 GLB1L2 GLRA1 GNGT2 GRHL2 GTSF1 HAAO HHIPL2 HIGD1C HS3ST3A1 HS3ST3B1 HSD17B2 HTR1D IL11 ISG15 ITGA11 ITGB7 KANK4 KCND1 KLHL30 LANCL3 LIPI LRAT MEFV MET MGAM MGAT4D MOGAT1 MUC5B NEIL2 NFKB2 NHLH1 NMBR NMUR2 NOXA1 NPFFR1 OLAH OSR1 PALLD PAX3 PCDHGA8 PFN3 PLA2G4D PLCB2 PLCH1 PLEK2 PLIN5 PON3 PPP1R1C PRR15 PTGER3 PTH2R PTPRQ QRFPR RASSF10 RASSF6 RD3 RDH12 RHOH RORC RSPH6A RTP1 SCN7A SCUBE3 SEBOX SELP SERPINA7 SIT1 SIX3 SLC12A3 SLC25A47 SLC26A3 SNCG SPATA46 ST6GAL2 STRC SYCN TACSTD2 TGM1 TICAM1 TIMD4 TMCO4 TNIP3 TRPM1 TSSK6 TTC23L TTC34 WNT11 ZFP69 ZNRF4

Column: NIHMS1734801-supplement-1734801_Supp_table.xlsx-5B-Hypothalamic_Dopamine_Tac_and_Gad1_GABA_Neuron
Caption: at WiCell confirmed normal karyotype of all donor lines. Donor meta-data are included in **Supplementary Table 1A**
Genes (132): AGPAT2 AGR2 ASB4 AWAT2 BDKRB1 BST1 CACNA1F CAPS2 CCDC169 CCDC33 CD2 CDH23 CDHR2 CHRDL2 CHST9 CIITA CLDN23 CLRN2 CNDP1 CPN1 CRYGA CRYGN CTXN3 CXCL17 CYP39A1 CYYR1 DGKK DNAH5 DNAJB13 DPEP2 DRC7 DTHD1 DUSP9 EFHB EFHC1 EFNA4 EGFL8 ETNPPL FAM216B FGF23 FLNC GABRQ GAL GNA15 GNB3 GRIN3B GTSE1 HHIPL2 HS3ST3A1 HS3ST6 HTR1B HTR1D ICAM4 IDO2 IKZF3 IL17RB INSL5 KCNN4 KISS1 KLHL41 KRT20 KRT27 KRT8 LAT LINGO4 LOX LRRN4 LRRN4CL LYPD4 M1AP MALL MARK4 MEIG1 MEOX2 MTNR1A MUC13 MUC2 NAT1 NEK11 NEK5 NKPD1 NR0B2 ODAD2 OPN1MW OPN5 OTOGL PCTP PILRA PKD1L2 PKDREJ PNLIPRP2 PODNL1 POMC PPOX PRDM12 PRELP PRR19 PRTN3 PTPN7 RASAL3 RBP3 REC8 RGS22 RGS9BP ROR2 RTP2 SCN4A SCNN1A SIGLEC1 SMIM5 SNTN SPATA17 SPATA9 SPMIP8 STMND1 STYK1 STYXL1 TCEA3 TDRD1 TEX22 TIGD3 TMEM86B TMIGD1 TMPRSS9 TNNT2 TOR4A TPTE TTC16 TTC29 TXLNB VWA5B1 ZMYND15

Column: NIHMS1734801-supplement-1734801_Supp_table.xlsx-5B-Hypothalamic_Dopamine_Tac1_Ghrh_Pnoc_Dat_and_GABA_Neuron
Caption: at WiCell confirmed normal karyotype of all donor lines. Donor meta-data are included in **Supplementary Table 1A**
Genes (133): ACER1 ACR ACSS3 ADH7 AGXT2 ALDH1A3 ANGPTL1 ANKK1 ANPEP APOBEC2 ASGR1 CACNA1S CACNG5 CCDC146 CCDC180 CCDC187 CCDC73 CCDC87 CD80 CFAP57 CFAP65 CHODL CHRNA1 CLDN9 CREB3L3 CRYBB3 CTNNA3 DAPL1 DDC DNMT3L DOK7 DPEP2 DTHD1 ECEL1 ENPP3 ESR1 ESR2 FANCD2OS FGD5 FSIP1 GABRQ GARIN4 GCH1 GFRA1 GHRH GK5 GLI1 GPR161 GSDMA GUCY2F HAAO HAS1 HCK HCN4 HNF1B HOXB9 HS3ST6 HTRA4 HYAL3 IGSF9B IKZF3 IL17RB IL21 INSM2 ISL1 ITGA2B JPH2 KCNK18 KCNMB2 KCNV2 KLB KLHL41 KNTC1 KRT20 KRT23 KYNU L3MBTL4 LANCL3 MAMSTR MDH1B MEIS2 MELTF MRGPRD MSMB MTFR2 MUC2 MYPN NANOS2 NPY2R ONECUT1 OTOP3 PELI3 PKD1L2 PLA2G4D PMFBP1 PNMA5 PPEF2 PRR22 PRR29 PTCH2 RBM46 RBP3 RHBDF2 S100PBP SACK1A SAG SAMD11 SCARA5 SCGB3A1 SEC31B SERPINB5 SFRP5 SLC18A2 SLC1A7 SLC25A41 SLC30A8 SLC5A9 SLCO4A1 SNTB1 SPATA9 SPTLC3 SSTR5 TAC1 TECTA TH TNFRSF9 TNS4 TNXB TRIM14 UCP2 USP9Y VSIG8 VWA5B1

Column: NIHMS1734801-supplement-1734801_Supp_table.xlsx-5B-Hypothalamic_GABA_Gucy1a3_Neuron
Caption: at WiCell confirmed normal karyotype of all donor lines. Donor meta-data are included in **Supplementary Table 1A**
Genes (124): AANAT ACKR5 ACTRT3 AGBL1 AGT ALDH1A3 ALDOB ALX3 AMN ANO1 ANO7 AOX1 AQP9 AREG ARG1 ARTN ASB5 ATOH7 BHLHA15 BHMT2 BPIFB1 BPIFB3 CASQ1 CCDC187 CD72 CENPO COL6A3 CYP2U1 DHX58 DMRT2 EHD2 ERICH4 F8 FGF22 FOXR2 FREM3 FUT4 GLI1 GPR20 GPR52 GPSM3 GRK1 GSC HGF HOXB1 ICAM4 IFIH1 IL15 IL5 INSL5 KCNK7 KIF12 KLHL14 KLHL30 L3MBTL1 LMNTD1 LRP2BP LRRC36 LRRD1 MB MBNL3 MEI4 MSMP MUC5B MYO18B MYO1A NAIF1 NEIL2 NFATC4 NME8 NR1H3 NYX OLAH OPTC P2RX5 P2RY14 PAX4 PCDHGA10 PCGF1 PDE6A PFKFB1 PGPEP1L PHOX2A PLA2G4D PLCG2 PON1 PRDM12 PRRT4 RASSF8 RBPMS2 RNASE6 ROR2 RP1 SBK3 SCGB3A1 SFRP5 SGCG SIGLEC1 SKAP1 SLC10A7 SLC2A4 SLC2A9 SMC1B SOST SOX14 SPMIP8 SYCP2 TACSTD2 TCTN1 TERT TM4SF5 TMEM116 TNXB TRAF3IP3 TRIM15 TRIM71 TSSK4 TTLL6 TULP2 UNG VSIG8 VWCE WNT1 ZC3H3

Column: NIHMS1734801-supplement-1734801_Supp_table.xlsx-5B-Hypothalamic_GABA_1_Neuron
Caption: at WiCell confirmed normal karyotype of all donor lines. Donor meta-data are included in **Supplementary Table 1A**
Genes (112): ACKR5 ADAD2 ADH7 AGT AGTR2 ANGPTL1 ANKRD35 ASB18 ATOH7 ATP4B BPIFA2 C2CD4D CACNA1F CCDC110 CCDC170 CCER2 CCHCR1 CD164L2 CD27 CDHR2 CDK6 CENPP CFAP157 CFAP54 COL13A1 COL23A1 CSRP3 CXCL10 CYP19A1 DDX4 DMC1 DNA2 EPN3 ERBB2 EVC F2RL2 FAS FBXW10 FCGBP FOXS1 FREM3 GARIN1A GLI1 GLIPR1L2 GPR50 GRIN3B HAS1 HMX3 HSD17B1 HSF2BP INSL5 IRF1 JCHAIN KCNG1 KIF12 KLHL3 KRT40 LEFTY2 LGI4 LRAT LTB LY6G5C MAP7D3 MCEMP1 MISP MROH8 MSI1 MUC2 NCMAP NKPD1 NPB NR0B1 NSUN7 NXNL2 PCDHGB1 PLET1 PNLIPRP2 PPP1R3G PROK2 PROKR1 PRRX2 RMDN2 RNF183 SCARA5 SCTR SEBOX SETDB2 SLC10A3 SLC2A10 SLC36A3 SP6 SSC5D ST8SIA6 STAG3 STEAP4 STMND1 TBX15 TCAF2 TCTN1 TERT TGM6 TLL2 TMEM184A TMEM89 TNFAIP6 TRIB3 TRIM15 UPRT UTS2R VGLL3 VSTM4 VWA7

Column: NIHMS1734801-supplement-1734801_Supp_table.xlsx-5B-Hypothalamic_GABA_2_Neuron
Caption: at WiCell confirmed normal karyotype of all donor lines. Donor meta-data are included in **Supplementary Table 1A**
Genes (130): ADTRP AGER ALDH1A3 ALX3 AMHR2 ANGPT4 ARG1 ASCL3 ATP2C2 AURKC BARD1 BEST1 BRS3 C6 CASQ1 CCDC180 CCR8 CD96 CDH23 CDHR2 CELA3A CFAP161 CFAP221 CLEC12A CNGA2 CNGA4 CPA3 CPB2 CPS1 CSF3R CSN3 CYP4B1 DIO3 DMBT1 DNASE1L3 DPEP2 DSG3 DSN1 EFHB EQTN FABP12 FAM221B FANCF FAT2 FGA GADL1 GATA4 GFRAL GLB1L2 GLI2 GLIS3 GPC4 GPNMB GPR171 GPR50 GRIN3B HENMT1 HMX2 HMX3 IAPP IKBKE INSL5 IRX4 ITGA2 KLF14 KRT17 KRT28 KRT7 KRT79 KRTAP3-1 MAGEB16 MAP3K19 MC1R MELTF MFAP4 MMP13 MORN3 MYB MYH13 NEUROD4 NOTUM NPFFR2 NRK NT5C1A NT5C1B OLAH OPN5 OTOGL P2RX5 PAX3 PDZD9 PFN3 PIK3C2G PLA2G2F PLA2G4D PLCB2 PPARA PPL PRDM12 PRDM13 PRRG4 PRSS8 QPRT RFX8 RNF183 RP1L1 SAMD7 SEC16B SERPINB11 SERPINB5 SFN SFRP5 SH2D7 SIK2 SLC26A3 SLC2A4 SPATA32 STYK1 SULT1B1 TBX19 TEAD4 TEKT3 TGM7 TM6SF2 TMPRSS7 TRIB3 TRIM10 TXLNB WNT11 WNT2B

Column: NIHMS1734801-supplement-1734801_Supp_table.xlsx-5B-Hypothalamic_GABA_Pnoc_Tac2_and_Neuron
Caption: at WiCell confirmed normal karyotype of all donor lines. Donor meta-data are included in **Supplementary Table 1A**
Genes (131): ACOT12 ADAMTS18 ADGRG3 AGBL1 AMIGO2 ANKK1 AREG ARHGAP36 ASB18 B3GALT4 BARX2 BPIFC C3 CABYR CD27 CD46 CD5 CD70 CDCP1 CDH26 CHRM5 CIITA CIMAP2 CYP19A1 DDX4 DHRS7C DHTKD1 ECEL1 ELOVL3 EQTN ESR1 FAN1 FGL1 FNDC11 FREM3 FRK GGT1 GLIPR1 GPNMB GPR101 GPR171 GRK1 HAS1 HK3 HOGA1 HTR3B HTR4 IDO1 IDO2 IGSF1 IL1R2 IL27 IL27RA IQGAP3 ISL1 ITGAX KIRREL2 KLRG1 KY LAMB3 LAX1 LGALS3BP LGR6 LY6G6F MAB21L3 MCEMP1 MCIDAS MCM10 MEFV MPZL3 MRGPRF MS4A3 MSMB MYH4 NAPSA NEUROD4 NEUROG3 NMRK2 NRL NXNL2 OPTC PCDHGC4 PDE6A PLA2G4D PLAG1 PLB1 PLIN5 PMEL PNMA5 PNOC POLE POLE2 POMC PPEF1 PRDM12 PRLR REC8 RHBG RNF148 RTP1 SCGN SCN5A SGCD SIX6 SLC12A3 SLC12A8 SLC1A7 SLC26A4 SPATC1 SPINT1 SPMAP2L STOX1 SYCP2 SYTL3 SYTL4 TBX3 TGM3 TMEM238 TNFRSF8 TNFSF13B UPB1 UPP2 USH1C VGLL3 VWCE WDR31 ZAN ZC2HC1C ZFP42 ZIC3 ZSCAN25

Column: NIHMS1734801-supplement-1734801_Supp_table.xlsx-5B-Hypothalamic_Gad_low_Gnrh_and_Neuron
Caption: at WiCell confirmed normal karyotype of all donor lines. Donor meta-data are included in **Supplementary Table 1A**
Genes (122): ACBD7 ADAMTS19 ADCY10 ADRA2B AGPAT2 ANKRD1 AP1M2 AP5B1 ARG1 ARHGAP19 ASTE1 ATOH7 AURKB BANK1 BMAL2 BUB1 CCDC68 CDC50B CDH15 CDK1 CENPI CFAP206 CHRNB4 CHST3 CIMAP3 CLDN9 CMKLR2 COL23A1 COL4A4 COL9A1 CREB3L2 DAPP1 DISP1 DLX6 DSC2 DUOX1 EFHB EGF EMID1 EPCAM EPSTI1 ESYT3 EYA2 FBXL7 FGD2 FHL3 FIGNL1 FLT4 FOXM1 GARIN5A GINS1 GNG8 GNRH1 GPR150 GPR160 GPR52 GUCA1A HSD17B1 HSPA1L HYAL3 ILDR1 KCNG4 KRT8 LGR6 LPCAT2 LRR1 MANSC4 MYLK4 MYZAP NEK11 NR0B2 NRM OLAH OOEP OTX1 PBK PDGFRA PIGV PIRT PRDM12 RAB11FIP1 RAB25 RD3 RIPK2 RTP2 SAPCD2 SCGN SCN11A SCTR SDR42E1 SHCBP1 SHROOM3 SIGIRR SIX1 SIX6 SKA3 SLC23A1 SLC44A4 SMIM22 STIL STX19 TACO1 TACR3 TAP1 TBX2 TK1 TMEM184A TMEM45B TMPRSS13 TMPRSS6 TRDN TRIP13 TROAP TSTD1 UPK3A USH2A VIPR2 WFDC1 WT1 WWC1 ZIC5 ZSCAN25

Column: NIHMS1734801-supplement-1734801_Supp_table.xlsx-5B-Hypothalamic_Gad1_Gad2_VGAT_and_Pnoc_Neuron
Caption: at WiCell confirmed normal karyotype of all donor lines. Donor meta-data are included in **Supplementary Table 1A**
Genes (128): ACACB ACOX2 ADAMTS19 AHRR ALOXE3 AMPD1 ANKRD66 AOC1 AP1M2 AP5B1 ARHGAP36 ARHGEF16 ATP2C2 B3GNT6 BCL2L15 BPIFB1 BPIFC BST1 CCDC110 CCDC33 CDHR3 CHEK2 CHRND CHST9 CLHC1 CORIN CPT1B CRACR2A CRYGA CXCL16 CYP19A1 DIO3 DNAAF3 DNAH11 DPEP2 DPEP3 DUOX1 DYDC1 EFCAB6 EPGN EPS8L2 ESM1 EVC EXD1 EXOC3L4 FAN1 FFAR2 FNDC11 FSBP GABRR2 GCNT3 GFRA1 GLIPR1 GLP1R GNMT GPR52 GSDMA HAS1 HAUS6 IHH IKBKE IL17RB JCHAIN KRT26 LAMB3 LCN9 LRRD1 MAPK15 MC3R MCM9 MGST2 MOCOS MYO1H NGB NHERF4 NMRK2 NXNL2 NXPH2 OAS3 ODAD1 P3H2 PCDHGA12 PDZD7 PLCG2 PLEKHN1 PPEF2 PPM1M PPP3R2 PRDM13 PRLR RBP3 RIBC2 RNF39 RRAD RSPO1 RSPO4 S100PBP SBSPON SCARA5 SCGN SEC14L5 SKP2 SLC12A1 SLCO4A1 SPAG4 SPINT1 SPP2 STK33 STOX1 SYTL4 TG TIMD4 TMC4 TMEM220 TMEM236 TMEM89 TNFAIP2 TNNI3 TTLL6 UNC13D UPK3A UPP2 USH1C VWA5B1 WDR62 WDR64 XRRA1 ZAN

Column: NIHMS1734801-supplement-1734801_Supp_table.xlsx-5B-Hypothalamic_Galanin_Neuron
Caption: at WiCell confirmed normal karyotype of all donor lines. Donor meta-data are included in **Supplementary Table 1A**
Genes (142): ACOT4 ACSS3 ADAM12 AGBL1 ALLC ANKRD2 ATP4B ATP6V1C2 BATF BRS3 C6 CALCR CARD11 CARD6 CCDC158 CCDC73 CCNF CCR3 CDH26 CGA CIMIP2A CLCA1 CLIC3 CRB1 CRHR2 CRYBA4 CSF3R CTXN3 CYP19A1 DAPL1 DCST1 DHRS9 DIO3 DRC7 DTHD1 ENDOU ERP27 FAM50B FBXW10 FCMR FGF22 FIBIN FOXR2 FPR2 FZD5 GABRQ GADL1 GAL GALR1 GARIN5A GBGT1 GDF11 GIPC3 GK2 GLDN GPR50 GPR52 GREB1L GRIN3B GSC GSDMA HCK HNF1B HOGA1 HTR6 IGSF5 IKZF3 IL31RA IL33R ILDR1 INSM2 INSRR ITIH3 JCHAIN KCNN4 KISS1 KLHL30 KLHL38 KRT17 KRT20 LAT2 LAYN LMNTD1 LRRC43 MEOX2 MOGAT1 MYH4 MYH6 MYO1A MYOM2 NCMAP NFKB2 NMS NTRK1 OPRD1 OPTC OSM OSR1 OTOP3 PCDHGB1 PCTP PKDREJ PNMA5 PRDM13 PROK2 PRR11 PRSS53 RHO RIN3 RSPO4 RUNX3 SEC14L5 SEC31B SERPINA9 SERPINB11 SERPINB7 SERPINE1 SGCA SGCD SH2D2A SLAMF9 SLC11A1 SLC12A8 SLC16A8 SLC18A1 SLC1A7 SLC22A7 SLC38A8 SPI1 SPINT1 SSTR5 STC2 STEAP4 TDRD1 TICAM2 TIMP1 TMEM220 TMEM52 TRPM1 UPK3A USH2A VWCE

Column: NIHMS1734801-supplement-1734801_Supp_table.xlsx-5B-Hypothalamic_Ghrh_high_Th_Vglut2_Neuron
Caption: at WiCell confirmed normal karyotype of all donor lines. Donor meta-data are included in **Supplementary Table 1A**
Genes (132): ABHD15 ACCS ACE2 ADAMTS6 AGMAT AK8 ANG ANO10 ANTXR2 AP1S3 ATP13A4 ATP6V1E2 BAMBI BARD1 BRF2 BUB1B CCDC81 CD274 CDCA5 CFAP54 CIDEA CLCA2 CLEC1A CREB3L1 CRYGN CTSE CYP26A1 DCTD DERL3 DHDH DIAPH3 DPYD ECSCR ENTPD2 ERICH3 ESM1 EVC FAM114A1 FAM217A FAM8A1 FLT4 FOXB1 FRMPD1 FSBP FUT7 GALNT3 GARIN5A GBP5 GCNT1 GHRH GHSR GLDN GLI2 GLIPR1 GPATCH3 GUCA1A HAS1 HCRTR2 HELB HIF3A IFRD2 IL15RA IMMP2L ISOC1 ITGA10 JAML KLHL36 LAMC2 LAPTM4B LHFPL2 LRGUK LRRC14B LSP1 MAP4K1 MAPKAPK3 MMEL1 MOV10L1 MST1R MYCBPAP MYL11 MYO18B MYOM1 NAPRT NAPSA OIP5 OTP PAMR1 PAQR6 PARP16 PCDHA9 PCSK4 PDPR PLSCR1 PLSCR4 POC1B PPARA PRRG4 PTCH1 PTPN18 RAB11FIP1 RANBP3L RASGRP4 RILP RIPK1 RTBDN SCRN2 SLC15A3 SLC25A45 SLC26A6 SLC52A3 SLC8B1 STAB2 STAC3 STAG3 STAR SYTL4 TAP2 TEX15 THBD TICAM1 TMEM202 TMEM252 TNFRSF1A TOR4A TRHR TRIM25 TTC21A TTLL9 TXNRD3 UBA7 VMAC ZC3H3

Column: NIHMS1734801-supplement-1734801_Supp_table.xlsx-5B-Hypothalamic_Hcrt_Neuron
Caption: at WiCell confirmed normal karyotype of all donor lines. Donor meta-data are included in **Supplementary Table 1A**
Genes (141): ABHD12B ADAMTS19 ADH7 AGPAT2 ANKEF1 ANPEP ARG1 ARID3C ATP2A3 B3GNT8 BCO1 BMP5 BMP6 BTN2A2 C1QL3 C1QTNF3 C2CD4B CAGE1 CAPN3 CATSPER4 CCBE1 CCKAR CCT6B CD40 CDH26 CLDN9 CNGA3 COL18A1 COL23A1 COL4A4 CREB3L1 CRHR2 DHTKD1 DNAH10 DNMT3L DSC2 DYDC2 EMILIN1 EMP1 ENPEP ENTPD3 EPHX3 F2RL2 FADS6 FAM170A FAM181A FGF16 FGF23 FHAD1 FOSL1 FOXR2 FUCA1 GAST GPR156 GPR52 GPR63 HCRT HMCN1 HMX3 HSD17B1 HSF4 HSPB3 IL31RA IP6K3 ISL2 JCHAIN KCNE3 KCNJ16 KCNK18 KCNRG KDM4D LAD1 LHFPL1 LHX9 LPAR3 LRRC46 MAPK15 MPZL3 MTFR2 MYL7 MYOCD NFE2L3 NMB NOD2 NRAP OPRK1 PAPLN PCDHA1 PDYN PDZD7 PFKFB1 PIK3R5 PKHD1 PLA1A PLAGL1 PLEKHD1 PPEF1 PPEF2 PRKCD PRR30 PRTN3 PSMB11 PSTPIP1 PTER RAB38 RANBP17 RFX4 RNASE6 RORC RRH RSPO1 RTP1 SBSPON SCG2 SCUBE2 SLC1A7 SLC35G1 SMAD6 SMO SMPDL3B SNAI1 SPMIP8 SYTL1 TCEAL7 THBS2 TMEM114 TMEM26 TMEM89 TNFRSF4 TNFRSF8 TNK1 TRAF3IP2 TRHR TRIM71 TSHR TTF2 VGLL2 WDR86 WNT6 WNT9B YY2

Column: NIHMS1734801-supplement-1734801_Supp_table.xlsx-5B-Hypothalamic_Hmit_and_Neuron
Caption: at WiCell confirmed normal karyotype of all donor lines. Donor meta-data are included in **Supplementary Table 1A**
Genes (133): AANAT ADCY4 AGT ALOXE3 ANGPTL1 ANKRD2 ANKRD7 ARG1 ASPRV1 ATP2C2 ATP7B BCL2L15 C1QL2 C1QL3 C2CD4B C2CD4D CABYR CARD6 CASQ1 CASR CCER2 CCKAR CCR3 CCR9 CD80 CEBPA CFAP57 CFAP74 CHEK1 CHRNA1 CHST5 CHTF18 COLEC11 CORO6 CPB1 CREB3L1 DDO DHX37 DNASE1L2 EFHB EOMES EXO1 F2RL2 FADS6 FGL1 FOXN4 FOXR2 GAL3ST4 GDPD4 GGT1 GIMAP1 GPR161 GPR39 HDC HEYL HMGB4 HS3ST3B1 IFIH1 IL5RA ITGA2B ITIH3 KNCN KRT17 KRT26 KRT7 LRP2BP LRRD1 MAP3K15 MARVELD3 MRGPRD MROH8 MTNR1A NKPD1 NKX2-4 NMS NOD2 NPFFR1 NR0B1 NR4A3 NRL OCA2 P4HA3 PAPLN PAPOLB PAQR6 PCDHGA10 PCDHGA6 PCDHGC4 PDE11A PFKFB1 PFN3 PGPEP1L PLA2R1 PLAC8 PLEK2 PLSCR5 PMEL PRDM12 PRKD1 PROK2 PRR19 PTGIR RAB43 RILP RSPH14 SCARF2 SERPINE1 SFRP5 SIX6 SLC2A9 SLC38A11 SLC7A2 SMOC2 SOX3 SPMAP2L SPRR1A ST8SIA6 STAB2 SYT10 TFAP2B TLCD2 TMEM71 TPO TRIM15 TSPO2 TTC23L UPB1 VIPR2 WDR31 WNT1 XPO4 XRRA1 ZIC5

Column: NIHMS1734801-supplement-1734801_Supp_table.xlsx-5B-Hypothalamic_Nms_VIP_and_Avp_low_and_circadian_SCH_Neuron
Caption: at WiCell confirmed normal karyotype of all donor lines. Donor meta-data are included in **Supplementary Table 1A**
Genes (137): ACSS3 ADA ADAM8 ADGB AQP1 ARHGAP6 ARRDC4 AVPI1 BCL7C C2CD4B C8G CAPN6 CAPS2 CCDC60 CCDC81 CCL28 CD70 CDA CDC14A CEBPA CENPP CEP76 CFAP65 CHST5 CMTM8 CPA2 CUBN DERL3 DHX58 DNAAF1 DNAH10 DPPA2 DYTN E2F2 EFCAB5 EFHB EPHA8 EPHB4 FBXW10 FNDC11 FOXP4 FOXR2 GAL3ST4 GLB1L2 GPR176 GRM4 GRPR GRTP1 HDC IQCK IRF7 KCNH8 KIF27 KLB KLC3 KRT23 LINGO4 LY6D MAGEL2 MAP3K15 MAP3K6 MLH1 MORN1 MRAP MREG MRGBP MSI1 MVP MXD4 MYL2 MYZAP NKAPL NMS NOX4 NPBWR1 NUDT12 NXN OBSCN OPRD1 PER3 PKHD1 PKLR PLAG1 PLEKHN1 PROK2 PROKR2 PYCR1 RAD54L RAPGEF3 RASGRP4 RBMS2 RELT RGS16 RHPN2 RIBC2 RIIAD1 RIMS3 ROPN1L RORC RPS6KA5 RSPH14 SATL1 SFRP5 SGMS2 SHOX2 SIRT6 SIX3 SIX6 SLAMF1 SLC38A11 SLC9B1 SNAI2 SP2 SPAG8 SPATA1 STAB2 STK33 STON2 STYK1 SYT10 TBC1D10C TBC1D2 TGFA TLR4 TNFSF12 TNNT2 TPO TRABD2B TTC22 USP43 VIP VIPR2 VRK2 VWA3A XRRA1 YPEL4 ZFP92

Column: NIHMS1734801-supplement-1734801_Supp_table.xlsx-5B-Hypothalamic_Npr2_Gm5595_4930422G04Rik_Tnr_Neuron
Caption: at WiCell confirmed normal karyotype of all donor lines. Donor meta-data are included in **Supplementary Table 1A**
Genes (132): ACTL9 ALDH1A3 ALLC ALOX12B ALX4 ANG ANKK1 ANKRD1 APCDD1 ARHGAP9 ASB14 B3GNT7 BCO2 BHMT2 C1RL CABYR CCDC122 CCDC125 CCR2 CCR8 CD37 CD3D CFAP221 CIMIP4 CLCA2 CLDN6 COL9A3 CTF1 CTRB1 CXCR6 CYP24A1 CYSLTR1 CYTIP DEF6 DENND2C DMBT1 DMRT2 E2F8 EFCAB3 EID3 EPB42 FGF11 FLT4 FOXL2 GABRR2 GABRR3 GALNT4 GATA4 GLB1L3 GNB3 GP2 GPR161 GRAP2 HAL HCAR1 HCAR2 HCK HTR1D IFNE IGSF6 IL16 IL22RA1 KCNJ15 KRT26 KRT84 LAX1 LHFPL1 LRRC39 LSR MEFV MOCOS MPZL3 MRGPRD MROH7 MRS2 MSMP MSR1 MUC5AC MYLK3 NEUROG3 NPBWR1 ODF4 OSMR OTOP3 OTUD6A PCDHGA1 PCDHGA2 PCDHGA7 PCSK9 PIK3CG PIK3R5 PIRT PLD4 PROCA1 PRR15 PRSS33 PSMB8 PTGDR2 REP15 RHO RP1 RPUSD2 SACK1A SCNN1G SEC14L4 SLC24A1 SLC25A41 SLC26A2 SLC30A2 SLC43A3 SLC5A11 SMAGP SMIM5 SOHLH2 ST14 STARD6 STON1 SYK SYTL5 TACSTD2 TERT TEX28 TFEC TGM5 TLR4 TM4SF5 TMEM236 TNK1 TNNI3 TNS4 TREML2 TRIM60

Column: NIHMS1734801-supplement-1734801_Supp_table.xlsx-5B-Hypothalamic_Npvf_Neuron
Caption: at WiCell confirmed normal karyotype of all donor lines. Donor meta-data are included in **Supplementary Table 1A**
Genes (135): ACOXL ACTN2 AK8 APOA2 ARL10 ASPRV1 BMX BPIFB2 BRICD5 C1QL3 CALR3 CCDC88B CCNO CD27 CD79A CDHR1 CES5A CIDEA CIMAP3 CLDN9 CLHC1 CNGA3 COL12A1 CPXM2 CRB1 CYTIP DAPK3 DPPA2 DPY19L2 DPYS DRAM1 DRC7 DTX3L EBI3 EPHX2 EPHX3 ESM1 EVA1C FADS2 FAM47E FSHB FZD7 GAL GLDC GLI1 GLI3 GOT1L1 GPR156 GPR179 HINFP HMX2 HOXA7 HPS6 HS6ST3 HYAL1 HYKK IL13RA1 IL15RA IL17RA IL2RG INTS13 KCNJ16 KCNN4 LCK LDB3 LHX9 LRRC27 MASP2 MB MC1R MCM10 MGAM MISP MORN5 MSLN NEIL1 NEK11 NEK5 NHERF4 NODAL NOXRED1 NPVF OXGR1 PCDHGA12 PCDHGC3 PDGFD PDLIM4 PDYN PEX11G PIPOX PKD2L2 POFUT3 PPP1R17 PROS1 RARG RDH5 RFX2 RORC RTP1 RTP2 SARDH SAXO4 SERPINB5 SERTAD3 SGCG SHISA2 SLC12A8 SLC25A18 SLC39A8 SLC4A11 SLC9A7 SMPDL3B SPATA33 SPIDR ST14 ST8SIA6 STARD6 STRA6 SWSAP1 TAP2 TEKT1 TMEM176A TMIGD1 TNFRSF10B TNFRSF12A TNFRSF4 TNFSF13 TPO TRPC7 TTC23 UTS2B VGLL2 VWA3A XRRA1 ZFAND4

Column: NIHMS1734801-supplement-1734801_Supp_table.xlsx-5B-Hypothalamic_Npy_Agrp_ARH_Neuron
Caption: at WiCell confirmed normal karyotype of all donor lines. Donor meta-data are included in **Supplementary Table 1A**
Genes (141): ABCA4 ACOT12 ACVR1C ADRA2B AGRP ANKRD2 AOC2 ARHGAP10 ARHGAP36 ARHGAP6 ASB4 BARHL2 BEST1 BEST2 BFSP1 BMP3 BPIFB1 BPIFB2 BSX C1QTNF7 C1RL CACTIN CALCR CCDC159 CETN1 CFAP73 CFAP77 CIITA CITED1 COL4A4 CORIN CWH43 DGKK DHTKD1 DSC3 ESYT3 F2RL2 FADS6 FAM228A FBXO17 FGR FILIP1 FILIP1L FOXO4 FOXR2 FZD5 GABRQ GCNT1 GHR GHRH GHSR GNB3 GPC4 GPR143 GPR171 GPR179 GPX5 GSX1 HEPH HSPB1 IGSF1 IGSF5 IKZF3 IL1R2 ILDR1 INSM2 IRAK4 ISL1 ITIH3 KCNE3 KCNJ5 KIF12 KRT18 LEPR LFNG LMNTD1 LRAT LRP2BP LRRK1 MAP3K6 MB MBNL3 MC3R MICAL1 MYOD1 NAT2 NEIL2 NHS NLRP14 NPFFR2 NPY NPY2R NR0B2 NUDT6 NWD1 OAS3 OTP PAPSS2 PDE8A PDK4 PEX11A PIK3C2G PILRA PIWIL1 PLAGL1 PLEKHG4 PPM1J PPP1R3B PRSS27 PTPN21 RAB44 REM1 RGN RRAD S100A4 SCTR SIX6 SLC18A1 SLC18A3 SLC22A12 SLC44A3 SMAD6 SMC1B SMIM5 SPIN4 STX19 SYCP2 TBX3 TEX38 TGM1 TIMP1 TMPRSS9 TNFRSF13B TNNI3 TRAF3IP3 UPB1 USP26 VDR WDR38 WFIKKN1 ZAR1

Column: NIHMS1734801-supplement-1734801_Supp_table.xlsx-5B-Hypothalamic_Npy_medium_Gad1_Gad2_Neuron
Caption: at WiCell confirmed normal karyotype of all donor lines. Donor meta-data are included in **Supplementary Table 1A**
Genes (132): ABCB4 ACER2 ADGRE5 AJUBA ALDH3B1 ANKRD34C ARHGEF33 ARHGEF5 ASTE1 ATOSA ATP2A3 ATP8B1 BRICD5 BTBD16 BTBD7 BTBD8 C2CD4B CAGE1 CCDC102A CCDC86 CFAP161 CHADL CHP2 COL20A1 COL9A3 CPLX4 CRACR2B CREB5 CSPG4 CTSW DENND3 DEUP1 DHX37 DPP4 DTHD1 DUSP16 ECM2 EFCAB5 ESYT3 FBLN7 FHL3 FIGNL1 GPATCH3 GPR146 HMX3 HNF1B HTR2B HTR4 ICOS IGFLR1 IL23A INSM2 IQCK ITGA5 ITGAD ITGB1BP2 ITIH2 KCNG2 KCNJ14 KDELR3 KISS1R KSR1 KY LAD1 LAT2 LEFTY1 LENG1 LZTS1 MARS2 MDH1B MSRB3 MUSTN1 NEK5 NFATC1 NHERF4 NPW NYX PARP10 PCGF1 PFKFB1 PIK3C2G PIK3R6 PLA2G4A PLAC8 PRR29 PRSS53 PTGER1 PTH2R RAD51AP2 RDM1 REP15 RHBDF1 RNF144B RNF225 RNF32 RSPH6A SAPCD2 SCGN SCN11A SGK2 SH3TC1 SHCBP1L SLC25A47 SLC43A3 SLC4A11 SLC9B1 SNX29 SPDEF SSC5D SSH1 TEK TEKT5 TGIF2 THSD1 TMC6 TMEM266 TMEM37 TMEM51 TNFRSF25 TNFSF10 TNNI1 TOP3A TRADD TSNAXIP1 TTLL4 UACA UNC45B VIPR2 VSIG1 WFDC1 XAF1 ZXDC

Column: NIHMS1734801-supplement-1734801_Supp_table.xlsx-5B-Hypothalamic_Nts_Gal_Pnoc_Tac2_and_GABA_Neuron
Caption: at WiCell confirmed normal karyotype of all donor lines. Donor meta-data are included in **Supplementary Table 1A**
Genes (140): AANAT ADAM30 ADCY7 ALDH1A3 AMH ANGPTL1 ANKRD1 ANKRD2 AREG ARHGAP6 ASB18 ASB4 ATP1A4 ATP2C2 B3GNT6 B3GNT8 BFSP1 BHLHA15 BMAL2 BPIFB1 CAGE1 CARD11 CCDC14 CCDC169 CCDC170 CCDC73 CCR8 CDA CDH15 CDHR2 CFAP74 CFB CHST5 CIMAP2 CLHC1 CLRN1 COL6A5 CPS1 CRB1 CRHR2 CRYGA CYP11B1 DGKK DIO1 DLEC1 ECEL1 ESR1 EVPL FAM229A FRK GABRG3 GAL GGT1 GJD3 GSC GSX1 HCN4 HEPACAM2 HMX2 HMX3 HNF1B HS3ST3A1 IMPG2 INSM2 ISL1 ITGA11 ITGAE KLHL14 KLHL41 KRT17 KRT26 KRT27 LHX8 LOXL4 LRRN4 LTBP2 MATN1 MND1 MNMIP1 MUC5B NAPSA NEIL2 NEUROG3 NMRK2 NODAL NOXRED1 NPB NPBWR1 NPFFR2 NTS NXNL2 OTOP3 P2RY14 PCDHGA9 PFKFB1 PGPEP1L PLCH1 PNMA5 PPP1R3D PRSS38 PRSS57 PSAPL1 PSD4 RERGL RMP64 RSPH14 SCN5A SCRN2 SDK1 SEC16B SEC31B SELE SLAMF1 SLC12A1 SLC12A8 SLC16A8 SLC17A3 SMIM17 STEAP4 SYCE1L SYCP3 SYT15 TAC1 TAS1R1 TEKT5 TM4SF5 TNFRSF10B TRIM71 TSPO2 UBAP1L UPB1 UPK1B USP49 VAX1 VILL VWCE WNT2B YY2 ZPBP ZSCAN25

Column: NIHMS1734801-supplement-1734801_Supp_table.xlsx-5B-Hypothalamic_Nts_Pnoc_Tac2_and_GABA_Neuron
Caption: at WiCell confirmed normal karyotype of all donor lines. Donor meta-data are included in **Supplementary Table 1A**
Genes (119): ADAM30 AGBL2 ALX4 ASB14 ATP2C2 ATP6V1C2 BATF BPIFA3 BRS3 CACNA1S CCDC187 CCDC73 CCER2 CDH23 CDHR2 CFAP53 CFAP65 CFAP77 CFB CIMAP1C CLEC7A COL13A1 CRIPTO CRYGA CSRP3 CYB5R2 CYP11B1 DCDC2B DIO1 DLEC1 DPYS DRAM1 DSC1 DSC3 DUSP4 DUSP9 ECEL1 ELOVL3 ERN2 ESR1 FABP12 FABP2 FPR2 GOLT1A GPHA2 GPR101 GPR143 GPR50 GRK1 HES7 HMX2 HMX3 IRF6 JSRP1 KCNK5 LCN2 LTB LY6G6D MAGIX MB MIXL1 MOGAT1 MS4A3 MYO1A NANOS3 NHERF4 NME9 NPFFR2 NPHS1 NTS OLAH PDE6A PLCB2 PLEKHN1 PM20D1 PMEL PPEF1 PPM1N PRLR PROKR1 PRR29 RADIL RGN SAG SCN10A SCN4A SCN5A SFRP5 SLC10A6 SLC13A1 SLC16A3 SLC22A13 SLC38A8 SLC43A3 SLC6A19 SLC9B1 SPDEF SPDL1 SPMAP2L SPRR1A STAR STMND1 STYK1 SYCE1 TAC1 TCTN1 TOPAZ1 TRPV5 TSNAXIP1 TSSK4 TTC34 UBE2U UPP2 USH1C WDR64 WNK4 WNT11 WNT6 ZBBX

Column: NIHMS1734801-supplement-1734801_Supp_table.xlsx-5B-Hypothalamic_Otof_Lhx1_and_Neuron
Caption: at WiCell confirmed normal karyotype of all donor lines. Donor meta-data are included in **Supplementary Table 1A**
Genes (128): ACOT4 AKNA ALDH1A2 AOC2 AP5B1 ASPSCR1 C9 CCDC122 CCDC15 CCDC150 CCDC180 CCDC88B CCR10 CCR9 CEP152 CLCA1 CLDN23 CLDN3 CORIN CREB3L3 CYYR1 DHTKD1 DKK1 DNAH10 DNAJB13 DND1 DPY19L4 DSC3 DTHD1 EARS2 EDARADD EFCAB5 FAM227B FAM229A FCRL1 GGT1 GHSR GLIS3 GPAT2 GPR171 GPSM3 GRHL2 GSDMA HELB HOXA1 HTR2B HTR6 ICAM4 JCHAIN KCNJ13 KCNK6 KCNK9 KLHL33 KLK15 KNTC1 KRT26 KRT84 LAX1 LINGO4 LRRC43 LRRC46 MALL MAP3K19 MAP3K6 MISP MLPH MMEL1 MMP11 MSI1 MYO1A NAALAD2 NAT1 NAT8 NEUROD4 NMI NMUR2 NOXRED1 OBSCN OCA2 OTOF PCDHGA12 PCDHGB1 PCOLCE2 PCSK9 PDE4C PDGFD PDZD9 PIRT PKHD1 PLCB2 PLEKHG4 PLET1 PRICKLE3 PSTPIP1 RFX8 RIBC1 RIN3 RXFP2 S100PBP SACK1H SAPCD1 SCARA5 SCN7A SCUBE3 SFN SHCBP1L SIAH3 SLAMF1 SLC16A13 SMPDL3B SNX29 ST6GALNAC1 STK31 SYDE1 TJP3 TLL2 TMEM138 TMPRSS7 TNFRSF11B TOM1L1 TSHR UHMK1 VDR WDR64 WNT11 WRN XRRA1 ZDHHC23

Column: NIHMS1734801-supplement-1734801_Supp_table.xlsx-5B-Hypothalamic_Oxt_Avp_low_Neuron
Caption: at WiCell confirmed normal karyotype of all donor lines. Donor meta-data are included in **Supplementary Table 1A**
Genes (130): ADCY4 AEBP1 AGBL2 AMPD1 ANKEF1 ARHGEF16 ARL10 ASB10 ASPRV1 B3GNT4 BATF BBOX1 BCAM BCL3 BCO1 BST1 CABYR CACNA1S CASP1 CCDC159 CCHCR1 CD109 CDC42EP5 CFAP161 CFAP77 CLEC18A COL23A1 CPA4 CREB3L2 CSF3R CYP11B1 DMKN DNASE1L3 EFCAB12 ESR2 FBXO17 FCMR FGF7 FLNC FOSL1 FOXL2 GARIN2 GBP3 GCKR GLP1R GPR160 GPX5 GSTO2 HAPLN3 HMGCS2 HRH1 HUNK KBTBD12 KCNK12 KCTD11 KLHL30 KLHL38 KLKB1 KRT1 LAT2 LAX1 LPXN LRFN1 LRRC20 LRRC38 LRRC43 LSR LYL1 MBNL3 MDH1B MEOX2 MGST2 MMEL1 MMP19 MROH7 MROH8 MTFR2 MYO1A MYO7B NAA11 NCF4 NEU2 NLE1 NNMT NOXRED1 NR1H3 NUP210L OTOGL OXT PABPC5 PALM3 PAPLN PCDH12 PCDHA8 PKMYT1 PKN3 PLEKHG2 PLPP4 POPDC2 PTGDR PTGER4 PTPN22 RASGRP4 RASSF6 RASSF9 RBKS RGN RSPO4 SCRN2 SCUBE3 SLC12A1 SLC36A3 SMIM3 SNX31 SOX17 SPATA33 SPDEF SRPX ST6GALNAC2 SYT15 TFCP2L1 TGM6 TIGD4 TNFRSF9 TRAF1 TRIM56 TSPO TSSK4 VSIG8 YY2

Column: NIHMS1734801-supplement-1734801_Supp_table.xlsx-5B-Hypothalamic_Oxt_Avp_low_Th_Cacna1H_Neuron
Caption: at WiCell confirmed normal karyotype of all donor lines. Donor meta-data are included in **Supplementary Table 1A**
Genes (137): ACCS ALX1 ANKRD2 ANO7 APOA2 AREG ARHGEF33 ATP6V0A4 AVPR1A BCL3 BRS3 CAPRIN2 CCR10 CD5 CDC6 CDK15 CELA1 CEP112 CHEK1 CLEC18A CMTR2 COX7A1 CPA4 CPXM2 CREB3L1 CXCL5 CYB5R2 CYP24A1 DHRS11 DMKN DNA2 DNAAF19 DNAH8 DNMT3L DRC10 ECHDC3 EFEMP1 EFHB EHHADH EPS8L1 ESR2 EVA1A FGF7 FKBP11 FOSL2 FOXC2 FOXR2 FRMPD1 FTCD GABRQ GABRR2 GDPD3 GEMIN4 GFRAL GPR50 GRHL2 HABP2 HCN4 HEBP2 HUNK HYAL3 IFNLR1 IMPG2 INMT KCNA5 KRT7 LAT2 LTBR LY75 MAPKAPK3 MDFIC MEOX2 MGMT MPL MRGPRD MROH7 MYH15 NANOS2 NRK NUDT12 OOEP OTP OXT PAPSS2 PARP4 PAWR PCDHA1 PCDHA10 PCSK1 PDYN PKIB PLPP4 PML PODNL1 PROSER2 PRSS35 PTGER1 PTGER2 PTGER4 PTH2R RANBP17 RAPSN REC8 RXFP3 RYR1 SASH3 SCN11A SCUBE3 SERPINF1 SIM1 SLC14A1 SLC1A7 SMIM3 SNX31 SPAG8 SPATS1 STK26 STK31 SUCNR1 SULT1B1 SYCP3 TFCP2L1 TJP3 TLCD2 TMEM220 TNS1 TPH1 TPO TRPM1 TRPV6 TSPO TTC22 TTLL9 UPK3A WDFY2 WDR64 ZDHHC22

Column: NIHMS1734801-supplement-1734801_Supp_table.xlsx-5B-Hypothalamic_Oxt_Avp_medium_Gad2_low_Neuron
Caption: at WiCell confirmed normal karyotype of all donor lines. Donor meta-data are included in **Supplementary Table 1A**
Genes (137): ACOT12 ADAMTSL3 ADGB AMELX AMPD1 APOA2 BCL2L15 BCO1 BEST1 BFSP1 C1QL4 CALR3 CCER2 CCKAR CCNF CD70 CD8A CELA1 CEP112 CFAP45 CIMIP2A CLEC18A CMTM8 CNGA3 COL10A1 COL6A5 CORO6 COX7A1 CPA4 CPXM2 CRYGA CYP2S1 DCT DISC1 DLEC1 DNAH8 DNAJC22 DNMT3L DOCK2 DPY19L2 DPYD DYSF EAF2 ECT2L EME1 EPS8L2 EQTN ESM1 F7 FGF7 FOSL2 FSIP1 FUT4 GARIN2 GMNC GSC HCST HDC HEBP2 HHAT ICAM4 KCNJ14 KRT27 KRT28 LACTB2 LCA5L LPIN3 LRRC27 LRRD1 LRRN4CL MAGIX MASTL MGMT MISP MRAP2 MYO1A MYOCD MYOM2 NMRK1 NODAL ODAD3 OPN1MW OPRK1 OXT PALB2 PCSK1 PCTP PIRT PIWIL1 PLP2 PPP1R13L PRPH PRR15 PRTN3 PTGER4 RHO RIMS3 RNF183 RORC RSPO4 RXFP3 SAMD7 SCX SEC14L3 SEMA3B SERPINE3 SIM2 SLC12A1 SLC13A1 SLC1A7 SLC25A35 SLC38A4 SLC67A1 SMIM3 SPATA6 SPEM1 SPINT1 STAC STBD1 STK31 STX19 SYCE1L THNSL2 TIFAB TMEM220 TMEM89 TNFRSF13B TNFRSF9 TNK1 TPO TRH TTC22 TYRP1 UBAP1L UPK3A WNT8B ZPBP
